Source: Rummagene, which extracts columns of genes from supplementary tables. Genes are given as human symbols even where the study used another organism, and not in the table's order.

Genes (6): TLN1, FGB, FGA, TMEM40, COL3A1, COL1A2
Column: fped-09-718704.nxml--Unnamed_4
Caption: peptides with probabilities of bioactivity higher than 0.50 that came from five precursor proteins (**Table 3**)  Predicted the bioactivity of the part differentially excreted peptides by peptideranker (bioactivity > 0.50)FGACOL1A2COL3A1TLN1TMEM40FGB

Paper: PMC8424085
